Source: Rummagene, which extracts columns of genes from supplementary tables. Genes are given as human symbols even where the study used another organism, and not in the table's order.

Genes (504): ABCA1 ABHD3 ACER3 ACSL1 ACSL3 ACTB ADAM9 AFF1 AGFG1 AGTPBP1 AKAP13 ALCAM ALOX5 AMBRA1 AMD1 ANKRD10 ANKRD12 ANKRD44 ANXA2 AOAH AOPEP AP2A2 APOC1 APOE APOO APP ARAP2 ARHGAP15 ARHGAP18 ARHGAP26 ARHGEF10L ARL4C ARL8B ARPC2 ARPC3 ARPC5 ARSB ASAH1 ATF6 ATG7 ATP13A3 ATP1B3 ATP2A2 ATP2C1 ATP5F1E ATP5MG ATP6V1B2 ATP6V1C1 AZI2 B2M B4GALT1 BAIAP2L1 BTG2 C11orf96 C1QA C1QB C1QC C1orf162 C3AR1 C5AR1 C9orf72 CAB39 CALM1 CAPZA1 CAPZA2 CCDC141 CCDC200 CCDC88A CD14 CD163 CD163L1 CD44 CD53 CD93 CDC42SE1 CEBPB CEBPD CEMIP2 CEP170 CEP350 CERT1 CFD CFL1 CFLAR CHCHD3 CHKA CHST11 CHSY1 CLEC7A CLIC2 CLTC CMTM7 COLGALT1 COP1 COX4I1 CPEB4 CPM CPNE8 CR1 CREM CSF3R CSGALNACT2 CSNK1A1 CST3 CTSA CTSB CTSC CTSL CTSZ CTTNBP2 CYB5R4 CYBA CYP11A1 CYRIA CYRIB CYTH1 DDIT4 DENND1A DENND3 DERA DGKD DHFR DICER1 DMXL1 DMXL2 DNAJB6 DOCK11 DOCK2 DOCK4 DOCK8 DOP1B DPYD DRAM2 DTX2 DUSP1 E2F3 EAF2 EDEM3 EEIG2 EID1 EIF4G3 ELF1 ELF2 ELL2 ELMO1 EMB EMILIN2 ENO1 EPB41L3 ETNK1 ETV6 F13A1 FAM107B FAM20A FAR1 FAR2 FCER1G FCGR2A FCHO2 FDX1 FGF13 FGL2 FMN1 FNDC3A FNIP2 FOSL2 FPR1 FPR3 FRYL FTH1 FTL FYB1 GAB3 GABPB1 GADD45B GAPDH GCA GFOD1 GLUL GNA13 GNAI3 GNAQ GNS GPR183 GRB2 GRK3 GRN GSTA1 HBB HCK HCLS1 HEATR3 HERC4 HERPUD1 HIF1A HK1 HLA-A HLA-B HLA-E HSD17B12 HSD3B2 IDH1 IGFBP7 IL18 ILRUN INO80D IPMK IQGAP1 IQGAP2 IQSEC1 IRAK3 ITGAM ITPR2 ITSN2 IVNS1ABP JARID2 JDP2 KANSL1 KCNE1 KCNQ1 KDM4C KIF13B KLHL2 KLHL6 KTN1 KYNU LAPTM5 LCP1 LCP2 LDLRAD4 LIMD1 LINGO1 LITAF LRP4 LRRC37A3 LRRFIP1 LY96 LYN LYVE1 MACROH2A1 MAN1A1 MAN2A1 MANBA MAP2K1 MAP3K8 MB21D2 MBNL1 MBP MCL1 MCTP1 ME1 ME2 MERTK MFSD1 MGAT1 MGAT5 MIB1 MKLN1 MKNK1 MLKL MORC3 MPHOSPH6 MPPED2 MR1 MRC1 MRTFA MS4A4E MS4A6A MSR1 MT-ATP6 MT-CO1 MT-CO2 MT-CO3 MT-CYB MT-ND1 MT-ND2 MT-ND3 MT-ND4 MT-ND4L MT-ND5 MT2A MXD1 MYL12A MYL6 MYO5A NABP1 NAIP NAMPT NCKAP1L NFE2L2 NHSL1 NIPBL NLK NPC2 NPL NR3C1 NSF NT5C2 NUFIP2 OOEP OSTF1 P4HA1 PAPOLG PARP14 PARP8 PARP9 PARVG PDCD6IP PDE3B PDE4B PDE4DIP PDPK1 PECAM1 PFKFB3 PGK1 PGS1 PIAS1 PICALM PIK3R5 PIKFYVE PIP4K2A PLA2G7 PLAUR PLCG2 PLEKHA7 PLEKHM1 PLSCR1 PLTP PLXDC2 PMP22 PPARG PPM1L PPP4R1 PRKAR1A PRKCB PRPF38B PSAP PSEN1 PSTPIP2 PTK2B PTPN12 PTPRC PYGL QKI RAB1A RAB20 RAB2A RAB31 RAB7A RAP1A RAP1B RASGEF1B RASSF2 RBM47 RBMS1 RBP1 RBPJ RCAN1 RCOR1 RCSD1 REL RELCH RELL1 RESF1 RHOQ RHOU RIPK2 RNASE1 RNF13 RNF130 RNF144B RNF145 RNF149 RNPC3 ROCK1 S100A10 S100A11 S100A13 S100A6 SAMSN1 SAP30 SARAF SAT1 SDCBP SEC14L1 SEPTIN11 SEPTIN7 SEPTIN9 SERF2 SESTD1 SETX SGPL1 SH2B3 SH3BP5 SH3PXD2B SHOC1 SIAH2 SIGLEC1 SIPA1L1 SIRAL2 SKAP2 SLA SLC11A1 SLC15A2 SLC16A10 SLC1A3 SLC25A3 SLC26A3 SLC2A3 SLC2A9 SLC36A1 SLC39A11 SLC49A4 SNAP23 SNX2 SNX3 SNX9 SP100 SP3 SPIDR SPTLC3 SRBD1 SRGAP1 SRGAP2B SRGN SSH2 ST3GAL1 ST7 ST8SIA4 STAB1 STARD13 STAT3 STEAP1B STK10 STK17B STK4 STX7 SUGT1 SUSD6 SWAP70 SYK TAFA2 TAGLN TAOK3 TASOR TASOR2 TBC1D14 TBC1D2 TBC1D5 TBXAS1 TEC TET2 TFRC TGFBI THBS1 THEMIS2 THRB TIMP1 TLR2 TM6SF1 TMEM165 TMSB10 TNFRSF1B TNS3 TPK1 TRIM14 TRPS1 TTYH3 TUBA1B TULP4 TXK TXNRD1 TYMP TYROBP UBASH3B UBB UBC UBE2D3 UBXN2B UGP2 USP15 USP53 USP9X VAPA VAV3 VIM VMP1 VPS13C VPS26A VPS8 VSIG4 VTI1A WASHC1 WASHC4 WBP1L WDFY3 WIPF1 XPO5 YAF2 ZC3HAV1 ZCCHC2 ZFC3H1 ZFP36 ZNF90
Column: ACEL-25-e70288-s001.xlsx-Middle_vs_Young_down_DEG-Mac_CD163

Genes (897): AAK1 AASS ABCA1 ABCA6 ABCA8 ABCA9 ABI3BP ABL1 ABL2 ABO ACSM3 ADAM10 ADAM17 ADAMTS1 ADCY9 ADD1 AEBP2 AFDN AFF1 AFF4 AGAP1 AGO2 AGO3 AHCYL1 AHCYL2 AHI1 AK3 AKAP10 AKAP12 AKAP13 AKT3 ALDH7A1 ALPK1 AMBRA1 ANAPC16 ANK3 ANKIB1 ANKRD10 ANKRD12 ANKRD13C ANKRD17 ANKRD28 ANKS1A ANTXR2 AOPEP AOX1 AP3S1 APBB2 APOE APOO APP APPBP2 ARHGAP10 ARHGAP32 ARHGAP44 ARHGEF12 ARHGEF3 ARHGEF7 ARID1B ARID4B ARID5B ARIH1 ARIH2 ARL15 ARL8B ARMC9 ARMH3 ARNT ASAP2 ASAP3 ASCC3 ASH1L ASXL1 ATAD2B ATF6 ATF7IP ATG7 ATL2 ATOSA ATP11B ATP11C ATP2A2 ATP8A1 ATRX ATXN10 ATXN2 AUH AVL9 B4GALT1 B4GALT5 BABAM2 BACH2 BANP BAZ2B BCAS3 BCKDHB BCL2 BCL6 BIRC6 BMPR1A BMPR2 BNC2 BNIP3 BNIP3L BOC BRAF BRD4 BRWD1 BRWD3 BSDC1 BTAF1 BTBD7 BTBD9 BTRC C11orf96 C1R C1RL C1S C1orf21 C3 C7 C9orf72 CA5B CAB39 CACNA2D1 CACNB2 CACUL1 CADPS2 CALCOCO2 CAMK2D CAMKMT CAMSAP2 CAMTA1 CAPZB CARMIL1 CASK CBFA2T2 CBFB CBLB CCAR1 CCND3 CCNY CDC27 CDC73 CDK14 CDK19 CDKAL1 CEBPD CELF1 CELF2 CEP350 CERT1 CFH CFLAR CHCHD3 CHD1 CHIC2 CHPT1 CHRM3 CHST11 CLASP1 CLIP1 CLIP4 CLSTN2 CMYA5 CNN3 CNNM2 CNOT1 COBLL1 COG5 COL14A1 COL18A1 COL4A1 COL4A2 COL4A5 COP1 COPA CPEB3 CRADD CREBBP CREBRF CSGALNACT1 CSNK1A1 CTNNA1 CUL1 CUL4A CUX1 CYB5A CYBRD1 DARS1 DCAF10 DCAF5 DCAF6 DCLK1 DCN DCP1A DDR2 DENND1A DENND2A DENND4A DENND4C DENND5A DEPTOR DHRSX DHX15 DIAPH2 DIP2B DLC1 DLG1 DLG5 DLGAP1 DNAJC1 DNAJC13 DOCK4 DOCK9 DPY19L2 DPYD DRC8 DTWD1 DYM DYNC1I1 DYNC2H1 DYRK1A EBF1 ECE1 ECPAS EEA1 EEF1D EEF2 EFEMP1 EGFR EGLN1 EIF4G3 ELF1 ELF2 ELL2 ELMO1 EMSY ENOX1 ENSA EPB41 EPB41L5 EPHA6 EPS15 EPS15L1 ERBIN ERC1 ERGIC1 ESR1 ESYT2 ETV6 EVA1C EVI5 FAF1 FAM120A FAM135A FAM13A FAM168A FAM193A FAM193B FAXDC2 FBLN1 FBN1 FBXL20 FBXO21 FBXO32 FBXO42 FCHO2 FER FGD4 FGF7 FGFR1 FHL2 FKBP5 FNBP1 FNDC3A FNDC3B FOCAD FOSL2 FOXK1 FOXK2 FOXN3 FOXO3 FOXP1 FOXP2 FPGS FRMD6 FRYL FSTL1 FTO FXR1 FYN GAB1 GABPB2 GALNT17 GALNT2 GAPVD1 GATA6 GATAD2B GBE1 GBF1 GFPT1 GHR GIGYF2 GK5 GLG1 GLUL GNA12 GNAS GNB1 GNG12 GOLGA4 GOLM2 GOLPH3 GPBP1 GPBP1L1 GPCPD1 GPHN GRAMD2B GREB1 GREB1L GRK5 GTF2I GXYLT2 H6PD HACE1 HBP1 HDAC4 HELZ HERC4 HERPUD1 HIF1A HIPK3 HIVEP2 HMBOX1 HNRNPLL HP1BP3 HS6ST2 HSPA1B HSPA9 HSPB1 HSPH1 IFI16 IFITM3 IFT172 IGF2R IGFBP4 IL6ST IMMP2L INO80D INPP4B INPP5B INSR INTS6 IP6K1 IRS1 IRS2 ITCH ITPR1 ITSN2 JAM3 JAZF1 JMJD1C JMY KANK1 KANSL1 KAT6A KAZN KCMF1 KCND2 KCNT2 KCTD3 KDM2A KDM4B KDM4C KDM5B KDM6A KIAA0232 KIAA1328 KIAA1958 KIF13A KIF1B KIZ KLF3 KLF9 KLHL24 KMT2C KMT2E KPNA6 L3MBTL4 LAMA2 LAMC1 LARGE1 LCOR LDB2 LDLRAD3 LHFPL6 LIFR LIMS1 LONRF1 LONRF2 LPAR1 LPIN1 LRCH1 LRCH3 LRRFIP1 LRRFIP2 LSM14A LYST MAMDC2 MAN1A1 MAN2A1 MAP2K5 MAP3K20 MAP3K3 MAP3K4 MAP3K5 MAP4 MAP4K3 MAP4K5 MAPK1 MAPK10 MAPK14 MAPK1IP1L MAPK8IP3 MARK3 MBD2 MBNL1 MBP MBTD1 MCC MECP2 MED13 MED13L MEIS1 MEIS2 MGP MIB1 MICU1 MITF MKLN1 MLLT3 MNAT1 MOB3B MON2 MORC3 MOSMO MPDZ MPZL1 MRTFA MT-ATP6 MT-CO1 MT-CO2 MT-CO3 MT-CYB MT-ND1 MT-ND2 MT-ND3 MT-ND4 MT-ND5 MTMR3 MTUS1 MXI1 MYO1E MYO9A N4BP2L1 NAA16 NAA25 NAMPT NBEA NBEAL1 NBL1 NCAM1 NCKAP1 NCOA1 NCOA2 NCOA3 NCOA7 NDRG1 NDUFAF2 NDUFS1 NF1 NFAT5 NFATC3 NFIA NFIB NFKB1 NFX1 NHS NID1 NIPBL NLGN4X NOD1 NOP58 NPEPPS NRDC NRF1 NSD1 NSMCE2 NT5C2 NUFIP2 NUMB NUP153 NUP98 NXN OGA OPHN1 ORC4 OSBPL8 OSBPL9 OSMR OTUD7B P4HA1 PACS1 PAFAH1B1 PAN3 PARD3 PATJ PBX1 PBX3 PCGF5 PCNX1 PDCD4 PDE10A PDE8A PDK4 PDS5A PDS5B PDSS2 PFKFB3 PHC3 PHF20 PHF21A PHLPP1 PI4KA PIAS1 PICALM PID1 PIK3C2A PIK3CA PIK3R1 PIKFYVE PIP5K1A PITPNB PITPNC1 PKD2 PLA2G5 PLAGL1 PLCG2 PLCL1 PLEKHA5 PLEKHA7 PLEKHH2 PLIN5 PLOD2 PLSCR1 PLSCR4 PLXNA2 PNRC1 PODN POGZ POLK POM121 POU2F1 PPFIA1 PPM1B PPM1D PPM1H PPP2R2A PPP2R2D PPP2R5C PPP2R5E PPP3CC PPP4R2 PPP4R4 PPP6R2 PPP6R3 PRELID2 PRIM2 PRKAG2 PRKAR1A PRKAR2A PRKCA PRKCI PRKD1 PRKG1 PRKRIP1 PRR14L PRRX1 PSEN1 PSME4 PTAR1 PTBP3 PTGIS PTPN12 PTPN13 PTPN14 PTPRD PTPRG PTPRK PTPRM PUM1 PWWP3B QKI RAB10 RAB11FIP3 RAB1A RAB28 RAB2A RAB31 RAB3GAP1 RAB6A RAB7A RABEP1 RAD23B RAD51B RAF1 RALGAPA1 RALGPS2 RANBP9 RAP1A RAP1B RAPGEF2 RARRES1 RASAL2 RASGEF1B RASSF8 RB1 RB1CC1 RBM6 RBMS1 RBPJ RBPMS RC3H1 RERG REV3L RFX3 RHOA RHOBTB3 RHOQ RHOT1 RICTOR RLF RNF115 RNF145 RNF149 RNF216 RNF217 RNF24 RNGTT ROCK1 ROCK2 ROR2 RORA RPRD2 RREB1 RSF1 RSU1 RTN4 RUFY2 RUFY3 RUNX1T1 SAMD8 SAMHD1 SAT1 SBF2 SCARB2 SCFD1 SCMH1 SDK1 SEC24B SEC24D SEC63 SECISBP2L SEM1 SEPTIN7 SERPINB6 SERPING1 SESN1 SESTD1 SETBP1 SETD2 SETD5 SFMBT2 SGCZ SGMS1 SH3BP5 SH3PXD2B SHOC2 SIK2 SIK3 SIMC1 SIPA1L3 SKIC3 SLC24A3 SLC25A12 SLC25A17 SLC25A37 SLC38A2 SLC40A1 SLC7A2 SLC7A8 SLC9A9 SLIT3 SLMAP SMAD3 SMARCA1 SMC5 SMG1 SMG6 SMIM14 SMURF2 SMYD3 SNAP23 SND1 SNED1 SNX1 SNX13 SNX3 SNX9 SOS1 SPAG9 SPARCL1 SPATA6 SPATS2L SPEN SPIDR SPOP SPPL3 SREBF2 SRGAP1 SRPK2 SSH2 ST3GAL1 ST7 STAG1 STAG2 STARD13 STAT3 STAT5B STEAP2 STK3 STK38 STRN3 STX8 STXBP1 STXBP4 SUN1 SUZ12 SVIL SYNE1 TAB2 TACC1 TAF15 TAF3 TANK TAOK1 TAOK3 TBC1D15 TBC1D23 TBC1D2B TBC1D5 TBL1XR1 TCF12 TCF7L1 TCF7L2 TFDP2 TFG TGFBR2 TGFBR3 THADA TIMP1 TJP1 TLK2 TMEM132C TMEM135 TMEM165 TMOD1 TMTC1 TMTC2 TNKS TNPO3 TNRC6B TOM1L2 TOP1 TOR1AIP2 TPCN1 TPST1 TRANK1 TRAPPC9 TRHDE TRIM33 TRPC4AP TRPM7 TSHZ2 TTBK2 TTC17 TTC27 TTC28 TTLL5 TULP3 TULP4 TUSC3 TUT4 TWIST2 TXNIP TXNRD1 TYW1 UBA2 UBAP1 UBAP2 UBE2B UBE2D2 UBE2D3 UBE2E1 UBE2G1 UBE2H UBE2K UBE2R2 UBE3C UBE4B UBR1 UBR2 UBR3 UBR4 UBR5 UBXN7 UGGT2 UHRF2 ULK4 UMAD1 UNK USP15 USP32 USP33 USP34 USP37 USP53 UST UTRN UVRAG VMP1 VPS13B VPS13C VPS13D VPS35L VPS53 VPS54 VTI1A WAC WBP1L WDFY2 WDFY3 WDR19 WDR20 WDR26 WDR70 WIPF3 WNK1 WWOX WWTR1 XPO1 XPR1 XRN1 XYLT1 YAF2 YBX3 YEATS2 YTHDC1 ZBTB16 ZBTB20 ZBTB44 ZCCHC14 ZCCHC7 ZEB1 ZER1 ZFAND3 ZFAND5 ZFAND6 ZFP36L1 ZFP36L2 ZFR ZFYVE9 ZHX2 ZHX3 ZMYM2 ZMYM4 ZNF254 ZNF292 ZNF331 ZNF451 ZNF516 ZNF609 ZNF638 ZNF652 ZNF83 ZRANB1
Column: ACEL-25-e70288-s001.xlsx-Old_vs_Middle_up_DEG-SC_DCN

Genes (25): AOPEP CCDC200 CCDC88C CERT1 DOP1A HEXD HTATIP2 ILRUN MRTFA PLAAT4 PWWP3B RELCH RESF1 RHOH SEPTIN11 SEPTIN7 SLC26A3 SLC49A4 TAFA2 TASOR TASOR2 TCAF2 TPTEP2-CSNK1E ZNF691 ZNF875
Column: ACEL-25-e70288-s001.xlsx-Old_vs_Middle_up_DEG-GC_ACOXL

Genes (503): ADGB ADGRA3 AFDN AGBL2 AGBL4 AGR3 AHCYL1 AK7 AK8 AK9 ANAPC4 ANK3 ANKDD1B ANKFN1 ANKMY1 ANKRD42 ANKRD45 AOPEP APOO ARFGEF3 ARHGAP18 ARHGAP39 ARHGAP44 ARMC2 ARMC3 ARMH1 ATP2C2 ATXN1 BBOF1 BBS9 BCAS3 BCO2 BEND7 BTBD9 C11orf16 C1orf87 C2CD3 C2CD5 C5AR1 C6 C6orf118 C7orf57 C8orf34 CABCOCO1 CAMKMT CAPS CAPS2 CAPSL CASZ1 CCDC13 CCDC138 CCDC146 CCDC148 CCDC170 CCDC187 CCDC191 CCDC30 CCDC33 CCDC40 CCDC60 CCDC81 CCDC88C CDC14A CDHR3 CDHR4 CDK14 CDKL1 CDS1 CELF1 CEP112 CEP126 CEP128 CEP162 CEP290 CEP43 CEP70 CEP83 CERKL CERT1 CFAP100 CFAP107 CFAP144 CFAP157 CFAP210 CFAP221 CFAP251 CFAP263 CFAP299 CFAP300 CFAP43 CFAP44 CFAP45 CFAP46 CFAP47 CFAP52 CFAP53 CFAP54 CFAP57 CFAP58 CFAP61 CFAP65 CFAP69 CFAP70 CFAP73 CFAP74 CFAP77 CFAP91 CFAP95 CFAP96 CFAP97D2 CHD7 CHPT1 CHST9 CIMIP6 CLHC1 CLIC6 CLXN CNTN3 CNTNAP3B CNTRL COBL COL21A1 COL4A5 COLQ CRACDL CRISPLD1 CROCC CROCC2 CSPP1 CSTPP1 CTNNB1 CUBN CUEDC1 DAW1 DCDC1 DCDC2 DDAH1 DENND6B DGKH DGLUCY DIS3L2 DIXDC1 DLEC1 DNAAF1 DNAAF11 DNAAF4 DNAH10 DNAH11 DNAH12 DNAH2 DNAH3 DNAH5 DNAH6 DNAH7 DNAH9 DNAI1 DNAI2 DNAI3 DNAI4 DNAI7 DNAJB13 DNAL1 DPP6 DPY19L2 DRC1 DRC11 DRC3 DRC8 DRC9 DSE DTHD1 DUSP18 DYNC2H1 DYNC2I1 DYNLT5 DZANK1 DZIP1L DZIP3 ECT2L EFCAB12 EFCAB6 EFHC1 EFHC2 EFNA5 EGLN3 EHF ENKUR ENSA EPB41L4A ERBB4 ERICH3 ESRRG EVA1C EYA1 FAAH2 FAIM FAM120A FAM120B FAM13C FAM149A FAM227A FAM81B FANK1 FBXL13 FBXL2 FBXO15 FBXO21 FBXO36 FGF14 FHAD1 FLACC1 FMN1 FOXP2 FRMPD2 FRY FSD1L FSIP1 FYB2 GALK2 GLIS3 GRAMD1C GRHL2 GRK3 H2AC6 HIPK1 HIPK2 HIPK3 HIVEP2 HSD17B12 HSPA12A HSPA1B HSPA4L HYDIN IFT43 IFT54 IFT56 IFT57 IFT74 IFT81 IFT88 IGF1R IGF2BP2 IGSF9B IL16 IL20RA INTU IQCH IQCK IQUB JAZF1 JHY KANK1 KATNIP KCNB1 KCNE1 KCNN3 KCTD1 KDM4C KIAA0232 KIAA0319 KIAA0825 KIAA2012 KIF21A KIF27 KIF6 KIFAP3 KLHL32 KNDC1 KTN1 LAMC2 LCA5 LCLAT1 LDLRAD1 LDLRAD4 LEKR1 LIMCH1 LINGO1 LLGL2 LMLN LMNTD1 LPAR3 LRBA LRGUK LRRC23 LRRC37A3 LRRC63 LRRC74B LRRFIP1 LRRIQ1 LYPD6B MAGI1 MAP3K19 MAP7 MAPK10 MAPK15 MARCHF10 MBNL1 MBP MCTP2 MCU MECOM MEIS1 MEIS2 MGLL MICAL3 MID1 MIPEP MLF1 MNS1 MOB1B MOK MORN1 MORN5 MPDZ MPP7 MPPED2 MRTFA MRTFB MS4A8 MTMR8 MYB MYEF2 MYO1E MYO5C NAA16 NBAS NEDD4L NEK10 NEK11 NEK5 NELFA NELL2 NFIA NME5 NME7 NPAS3 NPHP1 NRG4 NSUN7 NWD1 ODAD1 ODAD2 ODAD4 ODF2L OSBPL1A OXR1 P4HA1 PACRG PAPSS1 PATJ PCCA PCDH7 PCM1 PDE4DIP PEAK1 PFKFB3 PGM2L1 PIK3CB PKIG PKP2 PLCB4 PLCG2 PLCH1 PLEKHA7 PLEKHG7 POU5F1 PPIL6 PPM1E PPP1R14C PPP1R42 PPP1R9A PREX2 PRICKLE2 PRR29 PRSS12 PRUNE2 PTBP3 PTPN14 PTPRF RAB28 RABL2A RABL2B RAD9A RALGPS1 RALGPS2 RAPGEF2 RASAL2 RASGEF1B RBM47 RESF1 REV3L RFX2 RFX3 RGS22 RHPN2 ROPN1L RP1 RPGR RPGRIP1L RSPH1 RSPH3 SAMHD1 SANBR SASH1 SAXO2 SCNN1A SEPTIN7 SEPTIN9 SERPINI2 SETBP1 SGMS2 SHANK2 SHROOM3 SKAP1 SLC22A23 SLC26A3 SLC44A4 SLC9C2 SLX4IP SMC6 SMYD2 SNTN SNX13 SORBS2 SOX6 SPAG1 SPAG16 SPAG17 SPAG6 SPAG8 SPATA17 SPATA18 SPATA6 SPATA6L SPATS2L SPEF2 SRGAP3 SSBP2 ST6GAL1 STK33 STOX1 STPG2 STRBP STXBP4 SYNE1 SYTL3 TASOR TBC1D8 TC2N TCTN1 TEAD1 TEKT1 TEX9 THSD4 TMEM232 TMEM67 TMEM68 TMTC2 TNFRSF19 TOGARAM1 TOGARAM2 TRAPPC9 TRIM2 TRMT9B TSGA10 TTC12 TTC21A TTC21B TTC23L TTC29 TTC34 TTLL10 TTLL5 TTLL7 TTLL9 UBN2 ULK4 UMAD1 USP54 USP6NL VPS13A VPS13C VWA3A VWA3B WDPCP WDR19 WDR35 WDR41 WDR49 WDR93 XPR1 YBX3 ZBBX ZC3H6 ZDHHC11B ZFHX2 ZKSCAN1 ZMYND10 ZNF19 ZNF273 ZNF33A ZNF33B ZNF440
Column: ACEL-25-e70288-s001.xlsx-Old_vs_Middle_up_DEG-GC_CYP19A1

Genes (228): A2M ABCA1 ABRAXAS1 ACBD6 ACTR10 ADAM9 ADAMTS17 AFF1 ALCAM ALDH1A2 ALG13 ALKAL2 ANKRD10 ANKRD13C APBB2 APOE APOLD1 APPBP2 ARHGAP29 ARX ATP1B1 ATRNL1 B2M BASP1 BCAP29 BEX3 BTF3L4 C11orf96 CACNB2 CALR CAPS2 CARMIL1 CCNI CD55 CDK6 CDK8 CLCN5 CLSTN2 CLU CPM CPSF6 CRBN CST3 CTTNBP2NL CWC25 DAAM1 DCLK1 DCLK2 DCUN1D1 DENND4C DHX32 DNAJC13 DPY19L2 DTWD1 EIF4E ELMO1 ENOX1 EPM2AIP1 F3 FAF1 FAM135A FAM185A FBXO7 FCHSD2 FGD4 FGFR2 FKBP5 FRMD6 GALNT17 GATM GKAP1 GOLPH3 GOLPH3L GOSR1 GPHN GREB1L GRID2 GRIP1 HDHD3 HERPUD1 HIKESHI HIPK3 HK2 HLA-B HLA-C HNRNPF HS3ST1 HSD17B4 IGF2BP2 IGFBP7 INPP4B IQGAP2 ITGA1 ITM2B JAZF1 KALRN KATNBL1 KCND2 KCTD8 KLF2 L3MBTL4 LAMA2 LARGE1 LATS2 LIFR LONRF2 LRBA MAMDC2 MAPK1IP1L MBTD1 MERTK MGP MIA2 MIPOL1 MKLN1 MPDZ MPZL1 MT-ATP6 MT-CO1 MT-CO2 MT-CO3 MT-CYB MT-ND1 MT-ND2 MT-ND3 MT-ND4 MT-ND5 MTFMT NALCN NCAM1 NDRG3 NHS NID1 NLGN4X NPIPB4 NRF1 NSRP1 OCRL OLA1 PAK3 PALMD PDGFD PDZRN3 PIBF1 PIGU PLA2G5 PLCB4 PPA2 PPIL4 PPM1H PPP4R4 PRKCH PSME4 PTPRD PTPRG PTPRM PWWP3B RAB12 RAB20 RAB27A RCOR3 REL RERG RFNG RHOA RHOU RLF RNF150 RSU1 RUNDC3B SAMHD1 SARAF SCMH1 SEC24B SEMA3C SF1 SFMBT2 SGCZ SLC1A3 SLC22A3 SLC25A12 SLC38A2 SLC38A9 SLC7A8 SLF2 SMARCA1 SNAP23 SPARCL1 STAG1 STX12 STXBP4 STXBP5L SUCO SUZ12 SYNE1 TAB3 TAF11 TCEAL9 TENM3 TERF2 TFG TIMP1 TIMP3 TJP1 TMCC1 TMEM106B TMEM132C TMEM220 TTC17 TWSG1 TXNIP USP15 USP53 UST VWC2 VWF WDR35 WNK3 YAF2 ZC3H12C ZNF141 ZNF146 ZNF331 ZNF562 ZNF66 ZNF718 ZNF721 ZNF91
Column: ACEL-25-e70288-s001.xlsx-Old_vs_Middle_up_DEG-TC_STAR

Genes (449): A2M AAK1 ABCB1 ABCG2 ABLIM1 ACAP2 ADAMTSL1 ADCY4 ADGRG6 ADGRL4 ADIPOR2 AFF1 AGPAT5 AGTPBP1 AKT3 ANAPC16 ANKRD12 ANO2 ANXA1 ANXA4 AP1S2 APP APPBP2 ARFGEF2 ARHGAP26 ARHGAP29 ARHGAP31 ARHGEF12 ARHGEF3 ARID4B ARL4A ASAP1 ATF6 ATF7IP ATOSA ATP8B1 ATR ATXN3 B2M BACE2 BAZ2B BCAM BIRC6 BMPR2 BRAF BTG1 C17orf67 CADPS2 CALCOCO2 CALCRL CALR CAPZA2 CARD8 CARMIL1 CAV1 CBLB CCDC178 CCN2 CCND3 CD2AP CD34 CD59 CD63 CD74 CD81 CDC27 CDC42EP4 CDH5 CDK17 CDR2 CEBPD CEP350 CFLAR CHN1 CLDN5 CLEC14A CLEC1A CLIC4 CLU CNN3 COP1 CPLX1 CPNE8 CPT1A CSNK1A1 CST3 CTTNBP2 CTTNBP2NL CYYR1 DACH1 DENND4A DENND4C DGKE DIPK2B DIXDC1 DOCK4 DPYD DUSP11 EEF2K EFNB2 EGFL7 EGLN1 EHD4 EIF4G3 ELF2 ELMO1 EMCN ENPP2 ENTPD1 EPAS1 EPB41 EPB41L4A EPHA4 ERG EVA1C EXOC6 F8 FAF1 FAM171A1 FAM241A FBXO21 FBXO31 FCGRT FCHO2 FCHSD2 FGD5 FKBP5 FLI1 FLNB FLT1 FMNL2 FMO2 FNBP1L FNIP2 FNTA FRMD3 FRY FRYL GALNT18 GARRE1 GCNT2 GIPC2 GMDS GNAQ GNAS GNB1 GNG11 GOLPH3 GPBP1L1 GPCPD1 GPHN GPM6A GRB10 GSN HACE1 HIF1A HIF3A HIP1 HIPK3 HLA-A HLA-B HLA-C HLA-DRA HLA-DRB1 HLA-E HMBOX1 HNRNPH1 HOMER2 HSD17B11 HSP90AA1 HSPG2 ICA1 IFI16 IFITM3 IFNGR1 IGFBP4 IGFBP7 IL1R1 IL6ST INO80D INPP1 INPP5D IRAK3 ITFG1 ITGA1 ITM2A ITM2B JAM2 JCAD KANK3 KAT6A KATNBL1 KCNN3 KCTD3 KLF2 KMT2E KRABD4 LDB2 LDLRAD4 LEPR LHFPL6 LIFR LIMS1 LMBR1 LPCAT2 LRBA LRCH1 LRRC1 LRRFIP1 LUC7L2 LYST MAGI1 MAP1LC3B MARCHF6 MARK3 MBNL1 MCTP1 MECOM MED13L MEF2C MGAT4A MGP MGST2 MKLN1 MMP28 MPDZ MRRF MRTFB MT-ATP6 MT-CO1 MT-CO2 MT-CO3 MT-CYB MT-ND1 MT-ND2 MT-ND3 MT-ND4 MT-ND5 MYH9 MYO1E MYO5C MYO9A MYOF MYRIP N4BP2L2 NCK1 NCOA1 NCOA3 NCOA7 NEDD4 NEDD9 NEMF NFAT5 NFATC3 NFIB NFKBIA NKTR NLK NLRP1 NOSTRIN NOTCH4 NPDC1 NR5A2 NSRP1 NT5C2 NUCB2 NUMB NUP98 NXN ODF2L OGA OSBPL10 OSBPL1A OSMR PALMD PAN3 PATJ PDE4D PDE7B PDIA3 PDK4 PDLIM5 PDS5A PECAM1 PELI1 PHKB PIAS1 PIBF1 PICALM PIK3C2A PITPNC1 PKP4 PLCB1 PLCB4 PLEKHG1 PLPP1 PLSCR4 PML POGZ POLK POSTN PPP1R16B PPP2R5A PPP3CB PPP3CC PRCP PREX2 PRKCH PSPC1 PTBP2 PTPN12 PTPN14 PTPN4 PTPRB PTPRK PTPRM PXN QKI RAB3GAP1 RAB6A RALGAPA1 RALGAPA2 RAP1B RAPGEF4 RAPGEF5 RAPH1 RASA2 RASAL2 RBMS2 RCOR3 REV3L RFTN2 RFX3 RIPOR2 RNF115 ROCK1 RPGR RPRD1A RSRP1 RUNDC3B RUNX1T1 RXFP1 S100A10 S100PBP SAMD12 SASH1 SAT1 SEC14L1 SEC24B SEC62 SEMA6A SENP7 SERINC1 SESN3 SF1 SH2D3C SH3RF3 SHE SHROOM4 SLC1A1 SLC35G2 SLC39A10 SLC39A14 SLC3A2 SMAD1 SMURF2 SNAP23 SNRK SNX25 SOCS2 SORBS1 SPARCL1 SPIDR SPOCK1 SRGN SRSF10 SRSF2 SRSF4 SRSF7 ST6GAL1 STAG1 STARD3 STAT3 STAU2 STK38L STOM STXBP6 SWAP70 SYPL1 TACC1 TAF15 TANC1 TBC1D15 TCF4 TEK TFPI TGFBR2 TGFBR3 THSD4 TIAM1 TIE1 TIMP1 TIMP3 TJP1 TLL1 TM4SF1 TMBIM6 TMCC3 TMEM165 TMOD3 TMTC1 TMTC2 TNFRSF10B TNFSF10 TPD52L1 TPST2 TRIQK TTC17 TXNIP UBC UBXN4 UNC13B UPF3A USP53 USP6NL UTRN UVRAG VEZT VPS36 VPS54 VWF WASF2 WDPCP WNK1 WWP1 WWTR1 XPR1 YES1 YIPF4 ZEB1 ZFP36L2 ZFR ZHX3 ZMYM2 ZNF366 ZNF385D ZNF721 ZNF83 ZRANB2
Column: ACEL-25-e70288-s001.xlsx-Old_vs_Middle_up_DEG-EDC_VWF

Genes (393): AAK1 ABL2 ACACB ACADM ADAM15 ADAMTS6 ADD1 ADGRF5 ADIPOR2 AFF1 AGO3 AHCTF1 AKAP13 AKR1C3 AKT3 AMN1 ANKRD33B ANO2 APLP2 APP APPBP2 ARAP3 ARFGEF2 ARHGAP26 ARHGEF3 ARL15 ARL4A ARL6IP1 ASCC1 ASH1L ATOSA ATP1A1 ATP1B3 ATP6AP2 ATP6V1A B4GALT1 BACE2 BCAM BCL2L13 BCR BIRC6 BSG BTBD1 BTG1 BTG2 BTNL9 CADPS2 CALCOCO2 CALCRL CALR CAPZA1 CAPZA2 CARF CBFA2T2 CC2D2B CCDC178 CCN2 CCND3 CD151 CD34 CD59 CD63 CD81 CD9 CDC27 CDC42EP3 CDR2 CFLAR CHN1 CHSY1 CLDN5 CLEC14A CNKSR3 CNOT6L CNST COP1 COX5B CPEB4 CPLANE1 CPLX1 CPT1A CPXM2 CST3 CTNNBIP1 CTNND1 CTTNBP2NL CYB5R3 DDIT4 DENND3 DENND4C DEPTOR DGKE DGLUCY DHRS3 DOCK6 DOCK9 EBF1 ECE1 EEF2K EGFL7 EIF3A EMCN ENTPD1 EPAS1 EPHA4 EPN2 ESCO1 ETV1 EVA1C EXD3 EXOC6 F8 FAM193A FAM241A FBLIM1 FBXO21 FBXO42 FCGRT FDPS FGD6 FKBP5 FLNB FMO2 FNBP1L FNIP2 FNTA GAPVD1 GARRE1 GATAD1 GATAD2B GBF1 GCNT2 GFOD1 GLG1 GMDS GMNN GOLPH3 GPATCH8 GPBP1L1 GPIHBP1 GRID2 HERC4 HERPUD1 HGSNAT HIP1 HLA-A HLA-B HLA-DRA HOMER2 HOXD3 HOXD9 HPCAL1 HS6ST1 HSD17B11 HSD17B12 HSPG2 HYAL2 ICAM2 IFITM2 IFNGR1 IGFBP2 IGFBP3 IGFBP7 IKBKB IL17RA IL6ST IP6K1 ITCH ITGA1 ITM2A ITM2B JCAD JUNB KALRN KAT6A KATNBL1 KDM3B KLC1 KLF3 KLF6 KLF9 LAMP1 LDLRAD4 LIFR LONP2 LRCH1 LRRC37A3 LRRC8A LRRC8C LRRFIP1 LYST MAGT1 MAP4 MAPK14 MARK3 MCTP1 MDK MDM4 MERTK MGAT4A MGP MGST2 MINDY2 MLLT10 MMP28 MORC3 MOSMO MPZL1 MRPL1 MT-ATP6 MT-CO1 MT-CO2 MT-CO3 MT-CYB MT-ND1 MT-ND2 MT-ND3 MT-ND4 MT-ND5 MTUS1 MXD4 MYO1D MYO5C MYOF MYRIP NCK1 NCOA3 NEDD9 NFAT5 NFATC3 NFX1 NHERF2 NKTR NLK NOTCH4 NR5A2 NRF1 NSRP1 NT5C2 NUMB NXN OSMR PAN3 PAPSS2 PATJ PDCD4 PDIA3 PDIA6 PDK4 PDS5A PDZD2 PECAM1 PER3 PHACTR4 PICALM PIK3C2A PKD2 PLCB4 PLEKHG1 PLPP1 PML PMP22 PODXL POGZ PPARG PPM1D PPP2R5A PPP3CB PPP3CC PRKAA1 PRKX PSEN1 PTPN12 PTPN14 PTPN9 PTPRE QRICH1 RAB10 RABGAP1 RABGEF1 RAMP2 RAPH1 RASAL2 RC3H2 REEP3 RFTN2 RHOB RIPOR2 RNASE1 RNASEK RND3 RNF125 RNF144B RNF216 RPGR RUFY2 RUNDC3B SASH1 SAT1 SEC14L1 SEC24B SECISBP2L SEL1L3 SELENOW SEMA3G SENP5 SERINC3 SERPINB6 SETD5 SF1 SGK3 SLC16A14 SLC35G2 SLC39A10 SLC39A14 SLC3A2 SNAP23 SOX17 SPARCL1 SPATS2 SPECC1 SPG7 SPOP SPTLC2 SSR4 ST6GAL1 ST6GALNAC3 STAG1 STARD9 STOM SULF2 SULT1B1 SUSD6 SWAP70 SYNJ2 TACC1 TAF15 TBC1D16 TGFBR2 TIE1 TIMP1 TIMP3 TJP1 TM6SF1 TMCC3 TMED10 TMEM165 TMEM179B TMEM204 TMEM50B TMEM59 TMTC1 TMTC2 TNFRSF1B TNPO1 TNRC6B TPD52L1 TRIM56 TSC22D1 TSPAN14 TXNIP UBE2D2 UBE2H UBE2R2 UHRF2 UIMC1 UPF3A USP53 USP54 USP6NL VMP1 VWF WASF2 WDR37 WNK1 WT1 WWTR1 XIAP XKR6 XPO4 YES1 YIPF4 ZBTB35 ZBTB46 ZFAND6 ZFP36L2 ZFYVE28 ZHX3 ZMYND8 ZNF251 ZNF366 ZNF512 ZNF83
Column: ACEL-25-e70288-s001.xlsx-Old_vs_Middle_up_DEG-EDC_CLDN5

Genes (112): ADAM9 ADGRG3 AKAP12 AKT3 ANGPT2 AOPEP APOD APP ARHGAP26 ARRDC2 BACE2 C1orf21 CATSPERB CEBPD CERT1 CLDN5 CNKSR3 CNTNAP3 CNTNAP3B CPNE8 CTDSPL DIAPH2 DIPK2B DOCK9 DYNC1I1 EFNA5 EXOC6 FCHO2 FOXP1 FOXP2 GAB1 GAB2 GPM6A GRAPL HS3ST4 HSPA1B HSPB1 IL6ST KALRN KAT6A KLF6 LIMS1 LRRC1 MAN1A1 MBNL1 MED13L MMRN1 MPDZ MPP7 MRTFA MT-CO1 MT-ND3 MT-ND4 NPEPPS NRG3 NRXN3 NUMB NXN PACSIN2 PARD6G PDE1A PDE4B PDE7B PGM5 PKHD1L1 PLCG2 PLSCR4 PPFIBP1 PPP1R16B PREX2 PRKAG2 PTPRE QKI RAB11FIP1 RAPGEF4 RASGEF1B RELN RPGR SASH1 SBF2 SCN3B SCNN1B SEMA3A SEMA6A SEPTIN7 SEPTIN9 SH3BGRL2 SLC22A23 SLC26A3 SNCA ST6GAL1 ST6GALNAC3 STARD9 STK32B STOX2 STXBP6 TANC2 TASOR2 TC2N TFPI TGFB2 TGFBR2 TGFBR3 TIMP3 TLL1 TMEM255B TMTC1 TSHZ2 USP13 USP31 USP33 ZBTB16
Column: ACEL-25-e70288-s001.xlsx-Old_vs_Middle_up_DEG-EDC_TFF3

Genes (315): A2M ABCC9 ACTN1 ADAMTS1 ADGRB3 ADGRL3 AEBP2 AKAP13 AKAP6 AKT3 ALPK1 AMBRA1 ANAPC16 ANKRD10 ANKRD12 ANKRD44 ANKS1B AOPEP ARHGAP17 ARHGAP29 ARHGEF10L ARHGEF12 ARHGEF7 ARID5B ASAP2 ATF6 ATF7IP ATXN2 BCL6 BMPR1A BMPR2 C11orf96 C1R C1orf21 CACNA1C CACNB2 CAMK2D CAMK2G CAP2 CARMIL1 CBLB CDK17 CDS2 CEBPD CEP350 CFLAR CLASP1 CLIC4 CLIP1 CNN3 CNTN4 COL4A1 COL4A2 COL4A5 CORO1C CREBRF CRISPLD2 CSNK1A1 CSRP1 CUX1 DCAF5 DDX17 DGKG DIAPH2 DMD DPY19L2 DPYD DTNA DYM DYRK1A EBF1 ELF2 ELL2 ERC1 ESYT2 ETV6 EVI5 EXOC2 FAM13A FBXL20 FBXO32 FBXO42 FCHO2 FER FGF7 FHL1 FHL5 FKBP5 FLNA FNBP1 FOSL2 FRY FRYL GARNL3 GPCPD1 GPHN GRK5 HDAC9 HIPK3 HIVEP2 HNRNPLL HSPA1B IGFBP4 IL4R IMMP2L INO80D INPP4B INPP5A INSR IRAG1 ITGA1 ITGA7 ITGA8 ITSN2 JAG1 JAK2 KALRN KANSL1 KAT6A KCNMA1 KDM3A KDM4C KIF13A KLF6 KLHL24 KMT2C KMT2E LARGE1 LDB3 LDLRAD4 LHFPL6 LMOD1 LPP LRRFIP1 LSM14A LYST MAMDC2 MAN2A1 MAP3K20 MAP3K5 MAP4 MAPK1IP1L MARK3 MBNL1 MCAM MED13 MED13L MEIS1 MFGE8 MGP MICAL2 MINDY2 MKLN1 MPDZ MPP7 MRTFA MSRB3 MT-CO1 MT-CO2 MT-ND2 MT-ND3 MT-ND4 MTSS1 MTUS1 MXI1 MYH11 MYH9 MYLK MYO1D MYO1E MYO9A MYOCD MYOF MYOM1 NAMPT NBEAL1 NCKAP1 NCOA1 NDFIP1 NEXN NFAT5 NFIB NHS NID1 NPEPPS OGA OSMR P4HA1 PAFAH1B1 PAN3 PARD3 PARM1 PATJ PCGF5 PDE1C PDE3A PDE4DIP PDK3 PDLIM3 PDLIM5 PDS5A PGM5 PHLDB2 PICALM PIK3CA PIP4K2A PLCB1 PLCB4 PLCG2 PLPP1 PLS3 PPFIA2 PPM1L PPP1R12A PPP3CC PRKAG2 PRKAR2A PRKG1 PRRX1 PRUNE2 PSME4 PTGIS PTPN12 PTPRG RAB1A RALGAPA1 RAP1A RASAL2 RASGEF1B RBPMS RCAN2 RERG REV3L RFX2 RFX3 RHOA RHOQ RICTOR RLF RNF24 ROCK1 ROCK2 RSU1 SAMD4A SAMHD1 SDK1 SEC24D SEPTIN7 SESN1 SETBP1 SIK3 SLC22A3 SLC38A1 SLC7A2 SLC8A1 SLMAP SMG1 SNX25 SNX9 SORBS1 SORT1 SOX5 SOX6 SPARCL1 SPOP SSBP2 STAG1 STAT3 STAT5B STK3 STK38L STRN3 STXBP1 SUZ12 SYNE1 TACC1 TBC1D1 TBC1D15 TGFBR3 THRB TJP1 TLK2 TMEM165 TMOD1 TMTC1 TPM1 TPM4 TTBK2 TTLL7 TXNIP TXNRD1 UBA2 UBAP1 UBE2B UBE2D3 UBR1 UBR5 UNC13B UNC5C USP32 USP53 UTRN VPS13A VPS13D WDFY3 WDR26 XPO1 XPR1 YAP1 YBX3 YPEL2 ZBTB16 ZFAND5 ZFHX3 ZNF292
Column: ACEL-25-e70288-s001.xlsx-Old_vs_Middle_up_DEG-SMC_TAGLN

Genes (672): ABCA5 ABCB7 ABCC4 ABCD4 ABHD18 ACAP2 ACP6 ACSS2 ADAMTSL1 ADD3 ADGRL2 ADK ADNP AEBP2 AFDN AGPAT5 AIG1 AKAP10 ALCAM ALG13 AMN1 ANAPC1 ANAPC16 ANK3 ANKRD10 ANKRD12 ANKRD17 ANKRD28 ANKRD36 ANP32A AOPEP APOO APP APPBP2 APTX AR ARHGAP12 ARHGAP26 ARHGAP32 ARHGAP44 ARHGEF2 ARHGEF3 ARID1B ARID4A ARL15 ARRDC3 ASTN2 ASXL1 ATF2 ATF7IP ATOSA ATP2B2 ATP2C1 ATP5F1C AUH BABAM2 BACE2 BAIAP2L1 BAZ2B BBS4 BBX BCAS3 BCAT1 BCKDHB BDP1 BEND7 BIRC6 BMP2K BMPR1A BMPR1B BNIP3L BRAF BRD10 BRWD1 BTBD3 BTBD8 C2CD5 C9orf72 CACHD1 CACUL1 CADM1 CAP2 CBFA2T2 CBLB CCDC146 CCDC30 CCND3 CCNI CCSER1 CD2AP CD47 CD74 CDC14A CDC42BPA CDIN1 CDK19 CDK6 CDKAL1 CELF1 CEP128 CEP43 CEP70 CERT1 CHD1 CHIC1 CHN1 CHPT1 CLASP1 CLEC2D CLMN CLU CMTM6 CMTM7 CNOT2 CNTN3 CNTNAP3B COBL COG5 COG7 COP1 CPD CPSF6 CRADD CREBRF CRYBG1 CTNNA1 CTTNBP2 CWC27 D2HGDH DARS1 DCAF5 DCAF6 DCDC2 DDIT4 DENND4C DEPTOR DGLUCY DHX15 DIAPH2 DICER1 DIXDC1 DLGAP1 DMXL2 DNAH7 DOCK7 DOCK9 DPP6 DPY19L1 DPY19L2 DYM DYRK1A EFCAB6 EHF ELP2 ELP4 EMSY EMX2 ENTREP2 EPB41L4A EPB41L5 EPHX1 EPM2AIP1 ERBB4 ERBIN ESR1 ETV6 EXOC4 EYA2 FAAH2 FAF1 FAM117B FAM13A FANCL FARS2 FBLN1 FBXL20 FBXO21 FBXO32 FBXO34 FBXO42 FBXW7 FCHO2 FGD4 FGF14 FGGY FHIP1A FNBP1L FOCAD FOXK1 FRMD5 FRYL FTCDNL1 FUT8 FYB2 FYN FYRD1 GALK2 GAS6 GKAP1 GOLGA4 GOLPH3 GPBP1L1 GPD2 GPHN GRAMD2B GRIN2A GRIP1 GRK3 GSAP GSTO2 GTF2I GULP1 H2AC6 H2BC5 HACE1 HBP1 HELZ HERC4 HIBADH HIBCH HMBOX1 HOMER2 HOXB3 HSD17B11 HSD17B12 HSD17B4 HSPA1B HYDIN IBTK IFT172 IFT88 IGF2BP2 IMMP2L INO80D INSR INTS3 ITGA6 ITM2B ITPR2 JARID2 KANK1 KANSL1 KAT6B KATNBL1 KCNMA1 KCTD1 KDM3A KDM4B KDM4C KDM5B KDM6A KIAA1217 KIF27 KLF5 KLF6 KLHL24 KMT2C KMT2E LAPTM4A LCLAT1 LCOR LDLRAD4 LEMD3 LENG8 LGR4 LIFR LIMCH1 LLGL2 LMBRD1 LONP2 LONRF1 LONRF2 LRBA LRCH1 LRIG1 LRRC37A3 LRRC37B LYPD6B MACROD2 MAGI1 MANBA MAP2 MAP2K5 MAP3K1 MAP3K20 MAP3K4 MAP4K5 MAP7 MAPK1IP1L MARCHF6 MARK3 MBD5 MBNL1 MBOAT1 MBTD1 MECOM MED23 MEGF9 MEIS1 METTL15 METTL9 MFHAS1 MFSD11 MGMT MIB1 MICAL3 MIPEP MKLN1 MLLT10 MLLT3 MMP28 MNAT1 MOB3B MORC3 MPP7 MRTFA MRTFB MT-ATP6 MT-CO1 MT-CO2 MT-CO3 MT-CYB MT-ND1 MT-ND2 MT-ND3 MT-ND4 MT-ND4L MT-ND5 MTF2 MTMR3 MTR MTX2 MYO5C MYO9A MYOF N4BP2L1 N4BP2L2 NAA16 NAIP NARS2 NBEA NBEAL1 NBPF11 NBPF12 NCKAP1 NCOA1 NCOA2 NCOA3 NEMF NF1 NFAT5 NFATC3 NFXL1 NHLRC2 NHS NHSL3 NIPBL NME7 NPAS3 NPEPPS NPIPB5 NSUN6 NTN1 NUCB2 NUCKS1 NUP160 OCIAD1 OGA OGT ORC4 OSBPL10 OXR1 OXSR1 P4HA1 PABPN1 PAK3 PAM PAN3 PAPOLA PARD3 PATJ PAX8 PBX1 PCCA PCDH7 PCGF5 PCID2 PCM1 PDE3A PDE4D PDK1 PDPK1 PDS5A PDS5B PDSS2 PELI2 PGK1 PGR PHC3 PHF14 PHF21A PHIP PIAS1 PIAS2 PIK3CA PIK3CB PITPNC1 PKM PKP4 PLA2G4A PLCB1 PLCB4 PLCG2 PLEKHA2 PLEKHA5 PLEKHG1 PMS1 POM121C PON2 PPA2 PPHLN1 PPM1H PPP1CB PPP1R21 PPP1R9A PPP2R5E PPP3CA PPP4R2 PRELID2 PREX2 PRIM2 PRKAA1 PRKCI PRKX PRUNE2 PTBP2 PTEN PTPN14 PTPN3 PTPN4 PTPRM PUM1 PUM2 PURA RAB11FIP2 RAB3GAP1 RAD23B RAD51B RAD9A RALGAPA1 RAPGEF2 RAPGEF5 RARS2 RASA2 RASGEF1B RB1CC1 RBM26 RBM41 RBM47 RC3H1 RCN2 RCOR1 RCOR3 RELCH RERE RERG RESF1 REV3L RFX3 RFX7 RGS6 RHOT1 RHPN2 RIC8B RICTOR RIMBP2 RIMKLB RLF RNF13 RNF130 RNF138 RNF144B RNF150 RNF217 RNGTT RNPC3 RPRD2 RSF1 RSPH3 S100PBP SAMD12 SAMTOR SARAF SASH1 SCAPER SCARA3 SCARB2 SCFD1 SCMH1 SCP2 SEC14L1 SEC24B SECISBP2L SEPTIN7 SERINC5 SESN3 SETD5 SGPL1 SH3YL1 SHANK2 SKAP1 SLAIN1 SLC25A36 SLC25A37 SLC30A6 SLC30A9 SLC38A6 SLC39A10 SLC40A1 SLC44A1 SLX4IP SMAD1 SMAD2 SMARCAD1 SMYD3 SNAPC3 SNX13 SNX2 SNX25 SNX27 SORL1 SOS1 SPARCL1 SPATA6L SPIDR SPIN1 SPON1 SPPL3 SRGAP3 SSBP2 ST3GAL6 ST6GAL1 ST7 STAG1 STAG2 STAM2 STK38 STPG2 STX18 SUPT3H SUZ12 SYBU SYNE1 TAF3 TANC2 TASOR TASP1 TBC1D1 TBC1D15 TBC1D32 TBC1D5 TBCK TBL1XR1 TC2N TERF2IP TET2 TFDP2 TFG THRB THSD4 TIAM1 TLK2 TLN2 TMBIM6 TMEM132C TMEM135 TMEM232 TMEM245 TMEM50A TMEM67 TMTC1 TNKS TNRC6B TOGARAM1 TPD52 TPRG1 TRA2A TRIM2 TRIP11 TRIQK TRPS1 TSC22D1 TSGA10 TSLIG1 TTC17 TTC27 TTC39C TUT4 TYW1B UBAP2 UBE2D2 UBE2E1 UBE2G1 UBE2H UBE2K UBE2R2 UBE3D UBR2 UBR3 UGT2B7 UNK UPK3B USP24 USP33 USP47 USP53 USP54 USP6NL USP9X UTRN UVSSA VPS13C VPS41 VWA8 WAC WASF2 WASHC1 WDFY2 WDR19 WDR35 WDR45B WDR59 WDSUB1 XKR6 XPO1 XPO7 XPR1 YAP1 YPEL2 ZBTB20 ZC2HC1A ZC3H6 ZCCHC7 ZDHHC17 ZDHHC2 ZFHX3 ZFP36L1 ZFR ZMAT1 ZMYM2 ZMYM4 ZMYND8 ZNF141 ZNF148 ZNF217 ZNF248 ZNF251 ZNF292 ZNF33A ZNF33B ZNF516 ZNF518A ZNF608 ZNF611 ZNF644 ZNF780B ZNF83 ZNF846 ZNF862 ZNF91 ZNG1E ZNRF3
Column: ACEL-25-e70288-s001.xlsx-Old_vs_Middle_up_DEG-EpiC_IGFBP6

Genes (242): ABHD3 AGTPBP1 ANKRD12 ANKRD44 AOAH APBB1IP APOO ARAP2 ARHGAP15 ARHGAP26 ARHGDIB ARID4B ARID5B ATF7IP ATM ATP11B ATP8A1 ATXN1 BIN2 BRWD1 BTG1 BTN3A2 CAB39 CAMK4 CARD11 CASP8 CBLB CCND3 CCSER2 CD247 CD53 CD96 CDC42SE2 CELF2 CEMIP2 CERT1 CFLAR CHD1 CHORDC1 CHST11 CLASP1 CLEC2D CNOT6L COG5 CREBRF CXCR4 CYBA CYFIP2 CYLD CYRIB CYTH1 CYTIP DGKD DHFR DIAPH1 DNAJB6 DNAJC1 DOCK11 DOCK2 DOCK8 DPYD DYRK1A ELF1 EMB EML4 EPB41 ETS1 FBXW7 FMNL1 FNBP1 FRYL FXR1 FYB1 FYN GPBP1 GPCPD1 GPRIN3 H2AC6 HELZ HLA-A HLA-B HLA-E HSPA1B HSPA4 IKZF1 IKZF3 INPP4A INPP5D IQGAP2 ITGA4 ITGAL ITK ITSN2 JAKMIP1 KANSL1 KAT6A KCNQ5 KDM4C KDM6A KLF12 KLRD1 KMT2C KMT2E LCP1 LEPROTL1 LNPEP LRBA LRRC37A3 LYST MAN2A1 MBNL1 MBP MCTP2 MGAT4A MRTFA MSN MT-ATP6 MT-CO1 MT-CO2 MT-CO3 MT-CYB MT-ND1 MT-ND2 MT-ND3 MT-ND4 MT-ND5 MYBL1 NAA50 NAP1L4 NCKAP1L NCOA2 NEK7 NFATC2 NIBAN1 NIPBL NSF NUFIP2 OGA PACS1 PAN3 PAPOLA PARP8 PCNX1 PDE3B PDE4D PHF12 PIAS1 PICALM PIK3R5 PIP4K2A PITPNC1 PLCG2 PPP1R16B PPP2R2B PPP2R5A PPP2R5C PPP3CC PPP6R3 PRDM1 PRKACB PRKCB PRKCH PRKCQ PRRC2C PTGDR PTK2B PTPN22 PTPN4 PTPRC PTPRJ RABGAP1L RAP1A RAP1B RAP1GDS1 RAPGEF1 RASA2 RASA3 RASGEF1B RASSF3 RELCH RESF1 RHOH RICTOR RNF145 RUNX3 SACM1L SAMD3 SAMSN1 SARAF SEC24B SEPTIN6 SEPTIN7 SEPTIN9 SFMBT2 SH3KBP1 SIDT1 SIK3 SKAP1 SLAMF6 SLC26A3 SLC38A1 SLFN12L SMAP2 SMCHD1 SORL1 SRPK2 SSH2 STAT4 STIP1 STK10 STK38 STK4 SYNE1 SYTL3 TAOK3 TASOR2 TENT4B TLE5 TMEM131L TMEM181 TNFAIP8 TNRC6B TULP4 TXK UBE2B UHRF2 USP25 USP34 UTRN VAV3 VPS13C VPS37B WAC WIPF1 WNK1 XPO6 YWHAB ZAP70 ZC3HAV1 ZDHHC20 ZNF831 ZNRF2
Column: ACEL-25-e70288-s001.xlsx-Old_vs_Middle_up_DEG-T_CD2

Paper: PMC12740089 (part 6 of 10)
